Gene lists read by software from the paper's tables and supplementary files (Rummagene). Names were converted to human gene symbols, whatever the organism studied; row order is not kept.

Genes (16): BRD1, BRD2, BRD3, BRD4, EHMT1, EZH2, KDM3A, KDM4C, KDM5A, KDM5C, KDM6A, PTPN1, PTPN11, PTPN13, PTPRB, TRIM33
Column: biomolecules-13-00944.pdf-3-KAT6B

Paper: PMC10296273
